Gene lists read by software from the paper's tables and supplementary files (Rummagene). Names were converted to human gene symbols, whatever the organism studied; row order is not kept.

Genes (6): TNFRSF11B, GAPDH, CA2, MMP9, TRAP, TNFSF11
Column: vetsci-08-00234.nxml--Name

Paper: PMC8537632
